Source: Rummagene, which extracts columns of genes from supplementary tables. Genes are given as human symbols even where the study used another organism, and not in the table's order.

Genes (6): AREG B2M CCL2 FSTL3 MMP12 YWHAZ
Column: pone.0169223.s001.docx-0-Gene
Caption: primer pairs were designed for each gene and are listed in Table A in **S1 File**  Table A. Real-time PCR primer sequences used for microarray validation. Table B. Fatty acids in plasma of participating women throughout the pregnancy.(DOCX)  Click here for additional data file

Paper: PMC5268451
